Gene lists read by software from the paper's tables and supplementary files (Rummagene). Names were converted to human gene symbols, whatever the organism studied; row order is not kept.

Genes (9): ALKBH5, FTO, IGF2BP1, IGF2BP2, IGF2BP3, METTL14, METTL3, WTAP, YTHDF2
Column: 11658_2023_Article_514.nxml--Function
Caption: to increase expressions of B-cell lymphoma-2 (BCL-2), CyclinD1 and proliferating cell nuclear antigen (PCNA) [13**4**]  Molecules regulating the m6A methylation processWTAPFTOYTHDF1YTHDF2IGF2BP1

Genes (5): FTO, IGF2BP1, WTAP, YTHDF1, YTHDF2
Column: 11658_2023_Article_514.nxml--Target
Caption: to increase expressions of B-cell lymphoma-2 (BCL-2), CyclinD1 and proliferating cell nuclear antigen (PCNA) [13**4**]  Molecules regulating the m6A methylation processWTAPFTOYTHDF1YTHDF2IGF2BP1

Paper: PMC10712162
